Paper: PMC9816815
Gene lists read by software from the paper's tables and supplementary files (Rummagene). Names were converted to human gene symbols, whatever the organism studied; row order is not kept.

Column: 54.pdf-8-Unnamed_4
Genes (6): LGALS1, IL4I1, DNMT1, BTF3, YBX1, LGALS9

Column: bcd-22-0029_supplementary_table_s4_suppst4.xlsx-Table_S4_antibodies-Supplemental_Table_S4_List_of_antibodies_used_in_flow_cytometry
Caption: Supplemental Table S4 - Flow cytometry antibody list  Click here for additional data file
Genes (35): TNFRSF25, TIGIT, CD4, CD80, CD200, CD200R1, TNFRSF14, ICOS, CD96, CD28, CD274, ENTPD1, CTLA4, PDCD1, CD160, BTLA, CD81, CD48, CD19, CD27, CD86, SELL, CD226, CD63, CD5, TNFRSF4, CD9, TNFRSF18, VTCN1, LAG3, IL2, KLRG1, NT5E, TNFSF4, CD44

Column: bcd-22-0029_supplementary_table_s2_suppst2.xlsx-Fig1_List_of_Genes-A2M
Caption: Supplemental Table S2 - Differential expression analysis of genes in leukemic or immune cells treated with sEV  Click here for additional data file
Genes (138): ANXA5, UBA1, CFL1, LDHB, CCT4, TSG101, RAB31, VCP, ACTB, KRT1, RAB11FIP4, SDCBP, CTTN, EZR, LAMP2, GDI2, RALA, FLOT2, RAB22A, ANXA6, H4C11, CD81, RAB27A, H4C4, H4C1, EVI5, PRDX1, PDCD6IP, H4C12, ANXA2, GAPDH, PFN1, ENO1, TCP1, LGALS3BP, CCT6A, RAB11B, BSG, YWHAE, ITGB1, CD63, ANXA11, C3, CD9, KRT10, VAMP7, ACTN4, HTT, RAP1B, RAB3IP, ANXA7, GNAI2, ACLY, SMPD3, ALB, GNAS, IQGAP1, CHMP4C, RABEP1, ATP1A1, KPNB1, YKT6, TFRC, GPI, RAB6B, CCT8, RAB2B, FN1, TUBB4B, H4C6, HSPA8, RAB11A, RAB5A, YWHAQ, FLNA, LDHA, SLC3A2, ALDOA, LITAF, TPI1, PGK1, ANXA1, PLD2, RAB5C, ARF6, RAB9A, HSPA5, HSP90AA1, ATG7, FLOT1, GRN, RAC1, H4C9, CLIC1, RHOA, EEF2, CCT3, RAB40C, VPS26B, H4C8, PRDX2, YWHAG, HSP90AB1, RAB35, RAB28, RAB3A, ACTN1, CCT2, RAB7A, AHCY, EVI2A, H4C16, RAN, FASN, VIM, MYH9, YWHAZ, PKM, RAB3B, MYC, TLN1, RAB30, GNB2, RAB12, MSN, RAB2A, CLTC, CDC42, VTA1, RAB27B, YWHAB, CAP1, PPIA, H4C2, RAB10, GNB1, CIT, GSN
